Paper: PMC7467359
Source: Rummagene, which extracts columns of genes from supplementary tables. Genes are given as human symbols even where the study used another organism, and not in the table's order.

Column: aging-12-103721-s001..xlsx-Supplementary_Table_1-Unnamed_3
Caption: labeled in the figure, genomic information of the whole DEGs could be seen in **Supplementary Table 1**
Genes (232): KLF4, COMP, S100P, TCN1, MELK, SESN1, PLSCR4, TNFRSF21, SELENBP1, SULF1, CTNNAL1, LRRN3, TACC1, PTPRB, TGFBR2, AOC3, CX3CR1, ACADL, S1PR1, DUSP1, IL33R, FBLN5, CLIC5, GDF15, DMBT1, FAM107A, DSP, CRABP2, PAPSS2, CLDN18, DUOX1, SLCO2A1, LYVE1, HMGB3, CFB, TIMP3, PCOLCE2, NEDD9, PLPP2, FEZ1, CYP4B1, CDC20, SLIT2, SPINK1, SFTPD, ABCA8, ANOS1, EDNRB, SPP1, PPP1R15A, MME, VSIG4, GPM6B, TFAP2A, ECT2, VIPR1, DACH1, SLC7A5, VWF, PECAM1, WFS1, CXCL2, ICAM2, ZBTB16, P3H2, CRYAB, TOP2A, PHACTR2, GHR, WASF3, GRK5, ZFP36, LMCD1, AGR2, TPX2, PID1, EDN1, LGSN, RAMP3, SASH1, ANXA3, TEK, HSD17B6, PLLP, COL10A1, PDK4, EMP1, PRC1, COL3A1, MT1M, CDO1, ANGPT1, TCF21, COL11A1, RAMP2, MARCO, IL7R, CD93, GPRC5A, MMP11, C4BPA, EPCAM, ADH1B, CRTAC1, PDZD2, MMP12, ADIRF, EFEMP1, ASPM, TMEM204, HBB, GPC3, SFTPC, TBX3, TMT1A, ADGRL2, LHFPL6, WIF1, COL1A1, HEY1, FCN3, CD34, CEACAM5, KDELR3, ABCA3, ARRB1, FOS, PROS1, CCNB2, CA2, CPB2, TIMP1, A2M, FABP4, EPB41L2, TPPP3, GNG11, HIGD1B, ARHGEF6, MUC16, SEMA5A, CDH5, MFAP4, TMEM100, CAVIN2, NEDD4L, EPAS1, NQO1, SOCS2, ADAMTS1, IGF2BP3, CBX7, DES, FLRT3, TYMS, SLC2A1, SMAD6, LIMCH1, HOXA5, CENPF, LMO7, CAV1, HEG1, CST1, LDB2, PLA2G1B, ARHGAP44, JAM2, LAMP3, SRPX, BCHE, GOLM1, CALCRL, MMP9, TMEM47, HSPB8, TGFBR3, ITM2A, CAT, STARD13, LDLR, SLPI, LPL, RRAS, AQP4, EMCN, OLFML1, MYL9, IL33, PCP4, LCN2, CPA3, PCLAF, SCGB1A1, ADARB1, KLF6, EML1, AGER, CD36, STXBP6, TNNC1, SPOCK2, TSPAN7, FERMT2, SOSTDC1, FOSB, FMO2, SEMA6A, THBS2, MYH10, FHL1, DPYSL2, LRRC32, CA4, ENTREP1, SLC6A4, C7, CD24, RGCC, HBEGF, CAVIN1, CDH3, SPTBN1, SLC39A8, CACNA2D2, SPARCL1, IL6, RAB11FIP1, TMPRSS4, GCNT3, OLR1, NDNF
